Paper: PMC10806268 (part 23 of 167)
Source: Rummagene, which extracts columns of genes from supplementary tables. Genes are given as human symbols even where the study used another organism, and not in the table's order.

Column: mmc5.xlsx-h_all_v2022_1_Hs_symbols-Unnamed_85
Genes (2062): AAAS, AAMP, ABCA12, ABCA2, ABCA3, ABCA4, ABCC2, ABCC8, ABCG1, ABHD2, ABHD5, ABL1, ACAA1, ACE, ACLY, ACMSD, ACOD1, ACOT2, ACOT7, ACOX2, ACRV1, ACSM3, ACTL6A, ACTN1, ACTN4, ACVR1, ACVR1B, ADA, ADAM17, ADAMTS13, ADCY10, ADCY2, ADNP, ADORA2A, ADORA2B, ADPRHL1, ADRA1B, ADRA2A, ADRA2C, ADRB3, ADRM1, ADSL, ADSS2, AEBP1, AEBP2, AFG3L2, AGAP4, AGFG1, AGMO, AGO4, AGPS, AGRP, AGT, AHCYL1, AIF1, AIFM1, AIMP2, AIRE, AJUBA, AK4, AKAP13, AKR1C1, AKR1C4, AKT2, AKT3, ALCAM, ALDH1A2, ALDH1B1, ALDH9A1, ALDOA, ALG14, ALKBH5, ALMS1, ALOX15, ALOX5, AMBRA1, AMELX, AMOTL1, AMPD3, ANAPC2, ANAPC4, ANGPT1, ANGPT2, ANK1, ANKH, ANKRD28, ANO1, ANO10, ANOS1, ANP32B, ANXA2, ANXA3, AOAH, AP1S2, AP2A1, AP2B1, AP3B1, AP3M2, AP4B1, AP4E1, AP4M1, AP4S1, APAF1, APBA2, APBB2, APOA1, APOA4, APOBEC1, APOBEC3B, APOC1, APOE, APPL1, AQP1, AQP11, AR, ARB2A, AREG, ARF6, ARG1, ARHGAP15, ARHGAP35, ARHGAP36, ARHGAP45, ARHGAP5, ARHGAP9, ARHGEF16, ARHGEF2, ARHGEF3, ARHGEF4, ARIH1, ARL2, ARL5B, ARL6IP1, ARL6IP5, ARPC5, ARRB1, ARRB2, ASAP1, ASH1L, ASIC5, ATF4, ATF7, ATG14, ATG16L1, ATG5, ATG9A, ATP11A, ATP13A4, ATP1B2, ATP2A3, ATP2B2, ATP4B, ATP5IF1, ATP5ME, ATP6V0A2, ATP6V0C, ATP6V0D2, ATR, ATXN2, ATXN2L, ATXN7, AUH, AURKA, AURKB, AXIN1, B4GALNT1, BACE1, BAK1, BAMBI, BANF1, BARHL2, BATF, BATF2, BAX, BAZ1B, BBC3, BBS7, BCAS3, BCKDHA, BCL11A, BCL11B, BCL2A1, BCL2L12, BCL6, BCL7A, BDKRB2, BGLAP, BIN1, BIRC2, BIRC5, BLM, BMAL1, BMERB1, BMF, BMI1, BMP2, BMP4, BMP5, BMP7, BMPR1A, BOD1, BOD1L2, BRAF, BRCA1, BRCA2, BRD7, BSG, BST1, BTBD9, BTC, BTK, BUB1B-PAK6, BUB3, BUD13, C10orf90, C1GALT1, C1QTNF3, C3, CA2, CA7, CABYR, CACNA1C, CACNG8, CALCB, CALM1, CALR, CAMK1D, CAMK2A, CAMSAP2, CANT1, CAPN10, CAPN14, CAPN2, CAPRIN2, CARD16, CARHSP1, CARTPT, CASP1, CASP14, CASP3, CASQ1, CASR, CASS4, CAV1, CAV2, CAV3, CAVIN1, CAVIN2, CAVIN3, CBLB, CBX4, CBY1, CC2D2A, CCDC13, CCDC39, CCDC88B, CCDC93, CCL11, CCL19, CCL2, CCL24, CCL25, CCL3, CCL5, CCL7, CCL8, CCN1, CCNA1, CCNB1, CCNB3, CCND1, CCNL1, CCR2, CCR7, CCR9, CD177, CD180, CD1C, CD1D, CD2, CD33, CD34, CD36, CD38, CD3E, CD3G, CD40, CD80, CD81, CD83, CDC14A, CDC16, CDC42, CDC42EP1, CDC7, CDC73, CDH19, CDK1, CDKL3, CDKN1C, CDON, CEACAM1, CEBPA, CEBPB, CELSR2, CENPC, CENPE, CENPW, CENPX, CEP120, CEP152, CEP250, CEP290, CEP43, CER1, CERS5, CFAP100, CFAP157, CFAP276, CFAP298, CFD, CFHR3, CFL1, CFTR, CGAS, CGB3, CHAMP1, CHCHD5, CHD4, CHD7, CHD8, CHEK1, CHI3L1, CHKA, CHML, CHMP1A, CHMP4A, CHMP5, CHMP6, CHODL, CHORDC1, CHP1, CHRM2, CHRNB2, CHRNB3, CHRND, CHRNG, CHST11, CHST14, CHTOP, CIDEB, CIMAP3, CIMIP2B, CKS1B, CLASP1, CLASRP, CLCF1, CLDN1, CLDN10, CLDN18, CLDN3, CLEC4E, CLEC4M, CLEC7A, CLIC1, CLN3, CLN5, CLNK, CLRN1, CMPK2, CMTM5, CNBP, CNGA1, CNGA4, CNKSR3, CNOT1, CNOT10, CNP, CNR1, CNTD1, CNTN1, CNTROB, COG3, COG4, COG6, COL1A1, COL1A2, COL4A3, COL4A6, COL5A2, COLEC10, COMMD7, COPS6, COQ3, CORO1A, CORO1C, COX11, COXFA4L2, CPN1, CPN2, CR1, CREB1, CREB3, CRIPT, CRIPTO, CRK, CRKL, CRMP1, CRTC3, CRYGB, CSF1, CSF1R, CSF2RA, CSK, CSMD1, CSNK1D, CSNK1E, CST4, CTBP1, CTBP2, CTDP1, CTHRC1, CTLA4, CTNNB1, CTNS, CTSK, CTSL, CTSV, CTSZ, CTTN, CX3CR1, CXADR, CXCL1, CXCL12, CXCL13, CXCL14, CXCL5, CXCL8, CXCR4, CYBA, CYBB, CYCS, CYGB, CYP11A1, CYP19A1, CYP1A2, CYP26C1, CYP27B1, CYP2C8, CYP2E1, CYP3A4, CYP7A1, DAB1, DAB2IP, DAG1, DAGLB, DAPL1, DARS2, DAW1, DBH, DCLRE1A, DCPS, DCTN1, DCTN4, DCTN6, DDIT3, DDRGK1, DDX1, DDX17, DDX3X, DDX4, DDX60L, DEDD2, DEFB134, DELE1, DERA, DERL1, DFFA, DGKQ, DHH, DHX32, DHX36, DISC1, DKC1, DLL4, DLX1, DLX5, DMBT1, DMPK, DMRT1, DMTN, DNAI1, DNAJA1, DNAJB13, DNAJB2, DNAJC15, DNASE2B, DNM2, DOK7, DOP1A, DPAGT1, DPF3, DPP4, DPP6, DPT, DPY19L1, DRAP1, DRAXIN, DRC2, DRD1, DRD2, DRD3, DRD4, DSCAM, DSG4, DUSP1, DUSP10, DUSP11, DUSP26, DYNC1H1, DYNC1LI1, E2F1, EAF1, ECD, EDARADD, EDC3, EDN1, EDN2, EDNRA, EEF1AKMT4-ECE2, EFNA1, EFNA5, EFNB1, EFNB3, EGFR, EGLN2, EGR2, EHD1, EHD3, EIF1AD, EIF2AK3, EIF2S3B, EIF4A2, EIF4A3, EIF4E2, ELAVL1, ELF4, ELK1, ELN, ENDOV, ENG, ENO1, ENO4, ENOSF1, ENPP2, ENSA, ENTPD4, ENTPD5, EP300, EPC2, EPG5, EPHA4, EPHA5, EPHA7, EPHB2, EPHX2, EPN3, EPO, EPPK1, EPS8, EPS8L2, ERC1, ERCC1, EREG, ERP44, ESPL1, ESPN, ESRRG, ETS1, ETV2, ETV5, EXOC1, EXOSC5, EXOSC6, EZH2, F10, F2, F2R, F2RL1, F2RL2, F3, F5, F8, FAAH, FABP5, FADD, FAIM2, FAM107A, FAM3A, FAM76A, FAR1, FARSB, FASLG, FASN, FASTK, FAT1, FBLN1, FBP1, FBXO17, FBXO30, FBXO4, FBXO43, FBXO44, FBXO5, FBXO7, FBXW11, FBXW5, FCER1G, FCGR2B, FCRL3, FCSK, FER, FES, FGD4, FGD5, FGF1, FGF10, FGF13, FGF8, FGF9, FGFR3, FGFR4, FGL2, FHIP1B, FHIT, FIS1, FKBP1A, FKBP1B, FKBP4, FKBP5, FLCN, FLOT2, FLRT3, FLT1, FMO2, FMR1, FNBP1L, FOS, FOSB, FOSL1, FOXA1, FOXA2, FOXJ2, FPR1, FPR2, FRK, FRMD6, FRMPD4, FRS2, FRS3, FSCN1, FSCN2, FSCN3, FST, FTCD, FURIN, FUT7, FUT9, FXYD3, FXYD6, FZD4, FZD5, FZD9, FZR1, G3BP2, GAA, GAB1, GAB2, GABARAPL1, GABRA1, GABRB3, GABRP, GAL3ST2, GAP43, GATA2, GATA3, GATA4, GBA1, GCDH, GCH1, GCK, GCM1, GCNT4, GDF2, GDF5, GDPD5, GEM, GEN1, GET3, GFRA1, GGA3, GH1, GHRL, GHSR, GIGYF2, GINS4, GJA1, GLDN, GLI1, GLI3, GLP1R, GLRX, GLRX5, GLS, GLTP, GLUL, GLYAT, GM2A, GMEB1, GNA13, GNAQ, GNAT1, GNB5, GNG10, GNG5, GNL3L, GNRH1, GP1BB, GP6, GPAA1, GPAT2, GPATCH11, GPD1, GPD1L, GPER1, GPR12, GPR139, GPR149, GPR27, GPR55, GPR62, GPR83, GPX1, GPX4, GRAMD4, GRB2, GRB7, GREM1, GRIA1, GRIA2, GRIK5, GRIN2B, GRK4, GRM4, GRP, GRPR, GSDMD, GSDME, GSK3A, GSPT1, GSR, GSS, GSTA1, GSTA3, GSTM2, GSTP1, GTF2F1, GTF2H5, GTF3C5, GUCA1B, GYS1, H2AB1, H2AC11, H2AC17, H2AC4, H2AC6, H2AZ1, H2BC10, H2BC11, H2BC14, H2BC17, H2BC21, H2BC26, H2BC3, H2BC7, H2BC8, H3-3A, H3C11, H3C15, H3C2, H3C4, H3C7, H3C8, H4C1, H4C12, H4C2, H4C4, H4C6, H4C8, HADHA, HAP1, HBB, HBEGF, HCK, HCRT, HDAC1, HDAC2, HECTD1, HECW1, HECW2, HES1, HEXB, HEXIM1, HEY1, HHIP, HIF1A, HIKESHI, HK3, HLA-A, HLA-DPA1, HLA-DPB1, HLA-DQA1, HLA-DQA2, HLA-E, HLA-G, HMGB1, HMMR, HMOX1, HMOX2, HNF1B, HNMT, HNRNPD, HNRNPL, HNRNPU, HOXA2, HOXB4, HOXB9, HOXC10, HOXC8, HPRT1, HPX, HSD3B2, HSPA1A, HSPA1B, HSPA2, HSPA5, HSPA8, HSPB1, HSPB7, HTR1B, HTR2A, HTR3D, HTT, HUS1B, HYAL1, HYAL2, HYKK, ICA1, ICAM1, ID2, ID3, IDH3B, IER3, IFIT2, IFITM2, IFNA10, IFNA2, IFNA21, IFNA7, IFNGR1, IFNL2, IFT122, IFT140, IFT172, IFT27, IGF1, IGF1R, IGF2, IGL, IGLL1, IKBKB, IKBKG, IL10, IL12B, IL12RB1, IL16, IL17A, IL17RA, IL19, IL2, IL21, IL23R, IL27RA, IL2RB, IL4I1, IL5RA, IL6, IL6R, IL6ST, IMMT, IMPACT, IMPDH1, INAVA, INCENP, INHA, INHBA, INHBC, INO80, INO80E, INPP5B, INPP5E, INPP5K, INPPL1, INS, INSIG1, INTS13, INTS14, IP6K3, IPO5, IRF1, IRF4, IRS2, IRX3, ITCH, ITGA2, ITGA2B, ITGA3, ITGA5, ITGA6, ITGB1, ITGB3, ITGB4, ITGB7, ITGB8, ITM2A, ITPR1, ITPR2, JAGN1, JAK1, JAK3, JAM2, JAM3, JARID2, JUN, JUP, KANK1, KANSL1, KAT2A, KAT7, KBTBD13, KCNA10, KCNA3, KCNA5, KCNB1, KCNC1, KCNC4, KCNH5, KCNJ11, KCNJ12, KCNJ2, KCNK3, KCNK5, KCNQ2, KCNQ3, KCNQ4, KCNS2, KCNV1, KCTD6, KDF1, KDM1A, KDM2B, KDM3A, KDM4B, KDM4D, KHSRP, KIF21A, KIF21B, KIF24, KIF3B, KL, KLC3, KLF1, KLF15, KLHDC3, KLHL25, KLK2, KLK3, KLRB1, KMO, KMT5B, KRAS, KRT6A, KRT7, KRT74, KRT75, KRT76, KRTAP12-2, KRTAP19-4, KRTAP3-2, KRTAP9-7, KSR2, KYNU, LAIR1, LAMA3, LAMA4, LAMB3, LAMB4, LARGE1, LARP4B, LARS1, LAT2, LBR, LCAT, LCK, LCLAT1, LDHD, LDLR, LDLRAD4, LEMD3, LEP, LEPROT, LGALS9C, LGALSL, LHCGR, LHX1, LHX5, LILRA2, LIMA1, LIMK1, LIN37, LIN7A, LIN7B, LMAN1, LMAN2, LMAN2L, LMNB2, LMOD2, LOC102723407, LONP2, LPAR6, LPCAT1, LRAT, LRGUK, LRP8, LRRC19, LRRC32, LRRC8A, LRRC8B, LRRC8E, LRRK1, LRRK2, LRRTM1, LSM11, LSM6, LTA4H, LYN, MACF1, MAFB, MAG, MAK, MAP1B, MAP1LC3B2, MAP1LC3C, MAP2, MAP2K1, MAP2K2, MAP2K4, MAP2K6, MAP2K7, MAP3K7, MAP4K2, MAP6, MAPK1, MAPK3, MAPKAPK5, MAPT, MARCHF3, MARCO, MARK2, MARK3, MARK4, MARS1, MAST1, MASTL, MBL2, MBP, MBTD1, MC1R, MCAT, MCF2, MCM4, MCM7, MCMDC2, MDGA1, MDH2, MDM4, MED14, MED7, MEF2C, MEGF8, MEIOB, METTL21C, MEX3C, MFAP1, MFF, MFN2, MFSD8, MICALL2, MIS12, MIX23, MKS1, MLANA, MLLT6, MLST8, MLXIPL, MME, MMEL1, MMP13, MMP14, MMP24, MMP9, MOGS, MPO, MPP7, MR1, MRAP2, MRGPRX2, MRPL16, MRPL17, MRPL38, MRPL43, MRPL55, MSMO1, MSRB2, MT-CO3, MT-ND3, MT-ND5, MTA3, MTARC1, MTLN, MTM1, MTMR2, MTPN, MTRF1, MUC4, MUL1, MUSK, MYBPHL, MYD88, MYH14, MYH3, MYH8, MYH9, MYL2, MYLK, MYO1A, MYO1C, MYO3B, MYO6, MYO7A, MYOD1, MYOZ1, MYRIP, NAGA, NAGLU, NAIP, NAMPT, NANP, NAPEPLD, NARS1, NAT1, NAT10, NAV3, NBDY, NCAPD3, NCAPG, NCF1, NCKAP1L, NDC1, NDE1, NDFIP1, NDFIP2, NDST2, NDST3, NDST4, NDUFAB1, NDUFB3, NDUFB4, NDUFB9, NDUFS3, NDUFS5, NDUFS6, NDUFS7, NEDD1, NEDD4, NEDD9, NEFL, NEK2, NEK6, NELL2, NEU1, NEUROD2, NEUROG3, NF1, NF2, NFATC4, NFKBIA, NGFR, NHERF1, NHERF2, NIBAN1, NIN, NIPSNAP2, NKG7, NKIRAS1, NKTR, NKX2-2, NKX2-6, NLGN1, NLGN2, NLGN3, NLGN4Y, NLRC5, NLRP3, NME4, NMNAT3, NNAT, NOC2L, NOD2, NODAL, NOG, NOLC1, NOP53, NOS1, NOS3, NOTCH1, NOTCH2, NOVA1, NOX3, NOX4, NPAS4, NPBWR2, NPFFR1, NPHP3, NPHS1, NPM1, NPPC, NPR3, NPY2R, NR0B1, NR1I2, NR2F2, NR3C1, NRAP, NRDC, NRG3, NRG4, NRP1, NSMCE1, NSMCE4A, NT5C, NTRK1, NTRK2, NTRK3, NTSR1, NUAK1, NUCLEOLIN, NUDT1, NUDT16, NUP85, NUP98, NUS1, OCRL, OPA1, OPN3, OPRK1, OR10A5, OR10J4, OR10J5, OR10V1, OR2A14, OR4F6, OR5D18, OR6B3, ORAI1, ORM1, ORM2, OSBPL11, OSM, OTP, OTUD4, OTUD5, OVOL2, P2RX1, P2RX4, P2RX7, P2RY12, P4HTM, PACSIN1, PAFAH1B1, PAIP1, PAK1, PAK2, PAK3, PAK5, PALS1, PAM, PARD3B, PARK7, PARP14, PARVB, PAXIP1, PBXIP1, PCDHGB5, PCF11, PDAP1, PDCD10, PDE4A, PDE4B, PDGFA, PDGFD, PDGFRA, PDGFRB, PDGFRL, PDHB, PDK1, PDPK1, PDPN, PDX1, PDZK1, PEAK1, PECR, PEX10, PEX11B, PEX5, PFDN2, PFN1, PGAM1, PGAP6, PGD, PHB2, PHF8, PHIP, PHLPP2, PHPT1, PHYH, PIAS4, PIGO, PIGU, PIGY, PIH1D1, PIK3CA, PIK3CD, PIK3CG, PIK3R1, PIK3R2, PIK3R6, PIM1, PIN1, PINX1, PIP4K2A, PIP4K2B, PIP4P2, PITPNM2, PITPNM3, PIWIL2, PIWIL4, PJVK, PKD2, PKHD1, PKIG, PKN1, PLA2G12A, PLA2G15, PLA2G2F, PLA2G3, PLA2G5, PLAAT3, PLAUR, PLCB1, PLCB2, PLCB4, PLCG2, PLEK, PLEKHA2, PLIN2, PLK2, PLK4, PLN, PLPP6, PLPP7, PLSCR1, PLXNA3, PLXND1, PMAIP1, PMVK, PNLIP, PNMT, PODXL, POFUT1, POGLUT3, POLE3, POLE4, POLH, POLQ, POLR1C, POLR2C, POM121C, POPDC1, POPDC3, POU6F2, PPARD, PPARG, PPARGC1A, PPIL6, PPM1F, PPP1CA, PPP1CB, PPP1R14C, PPP1R17, PPP1R35, PPP1R3A, PPP2CA, PPP2CB, PPP2R1B, PPP2R5C, PPP2R5D, PPT1, PRAP1, PRELID3B, PRKAA1, PRKAA2, PRKACA, PRKACB, PRKACG, PRKAG1, PRKCA, PRKCB, PRKCD, PRKCE, PRKCG, PRKCH, PRKCI, PRKCQ, PRKCZ, PRKD1, PRKN, PRL, PRM1, PRMT7, PRND, PRNP, PROX1, PRPF8, PRPS1, PRR16, PRSS41, PRXL2C, PSAP, PSEN1, PSMA7, PSMB10, PSMB11, PSMB2, PSMB6, PSMB7, PSMB9, PSMC3, PSMC4, PSMD13, PSMD4, PSMD5, PSME1, PSME2, PSME3, PSME3IP1, PSMF1, PSPC1, PSPH, PSRC1, PSTK, PTAFR, PTBP1, PTEN, PTGES, PTGES2, PTGIR, PTGR3, PTGS1, PTH, PTH2R, PTK2, PTK2B, PTPN1, PTPN2, PTPN6, PTPRC, PTPRJ, PTPRM, PTPRS, PXDNL, PYCARD, PYCR2, QNG1, QPCT, QSOX1, RAB11A, RAB11FIP2, RAB11FIP3, RAB18, RAB21, RAB3IL1, RAB3IP, RAB4A, RAB5A, RAB6B, RAB8A, RACGAP1, RAD17, RAD51AP1, RAD51D, RAD9A, RAET1G, RALA, RALB, RALY, RANBP2, RAP1GAP, RAPGEF2, RAPGEFL1, RARB, RARRES2, RARS2, RASA1, RASD2, RASGRP4, RB1, RBM14, RBM15, RBM18, RBM24, RBM4, RBMXL3, RBPJ, RBX1, RC3H1, RC3H2, RCAN1, RCE1, RD3, RDH11, REG1A, REG1B, RFC2, RFC4, RGPD5, RGS14, RGS21, RGS6, RHOB, RINT1, RIPK3, RLBP1, RMI1, RNASEH1, RNF125, RNF139, RNF167, RNF187, RNF19B, RNF220, RNLS, RNMT, RNPS1, ROCK1, ROR1, RPL10, RPL10L, RPL15, RPL17, RPL23A, RPL26, RPL36A, RPRD1B, RPS17, RPS19, RPS2, RPS21, RPS27A, RPS6, RPS6KA3, RPS7, RPS8, RPS9, RPTOR, RPUSD2, RRS1, RTL10, RTN4, RUNDC1, RUNX2, RUVBL1, RXRA, RYR1, S100A9, S1PR1, SAA1, SAMD12, SAMD4A, SART1, SASH1, SBF1, SCARF1, SCGB2A2, SCN10A, SCN2B, SCN3B, SCN5A, SCNN1B, SCNN1G, SCO1, SCYGR5, SDAD1, SDC2, SDCBP, SDCBP2, SDHA, SDHD, SELENON, SELL, SEMA3D, SEMA3G, SEMA4D, SEMA5B, SEMA6D, SEPHS2, SEPTIN12, SERINC5, SERP1, SERPINA1, SERPINB4, SERPIND1, SETD6, SETDB2, SF3B1, SF3B5, SFRP1, SFRP4, SGCD, SGO2, SGPL1, SGPP1, SGSM3, SH3GL2, SH3KBP1, SH3RF2, SHANK1, SHH, SHISA6, SHLD1, SHLD2, SHOC1, SIK1, SIPA1L1, SIRPA, SIRT1, SIRT2, SIRT6, SIRT7, SIX2, SKP1, SLAMF1, SLAMF8, SLC10A1, SLC12A2, SLC17A3, SLC17A5, SLC17A6, SLC17A8, SLC18A2, SLC1A1, SLC22A2, SLC22A8, SLC25A12, SLC25A18, SLC25A25, SLC25A32, SLC25A37, SLC25A38, SLC25A4, SLC25A5, SLC26A3, SLC26A4, SLC26A9, SLC27A1, SLC27A2, SLC2A14, SLC30A8, SLC31A1, SLC32A1, SLC35B2, SLC35D4, SLC36A1, SLC38A2, SLC39A8, SLC44A4, SLC4A1, SLC4A3, SLC5A10, SLC6A1, SLC6A4, SLC7A10, SLC7A11, SLC9A1, SLCO1B3, SLCO2B1, SLCO4C1, SLFN12, SLIT3, SLITRK6, SLX1B, SMAD2, SMAD3, SMAD4, SMAD6, SMAD7, SMARCA2, SMARCA5, SMARCB1, SMARCD3, SMARCE1, SMC1A, SMDT1, SMO, SMPD3, SNAI1, SNAI2, SNAP47, SNAPIN, SNCA, SNPH, SNRNP40, SNRPA1, SNTA1, SNU13, SNW1, SNX18, SNX3, SOCS7, SOD1, SOD2, SOS1, SOX17, SOX2, SOX9, SP1, SPACA3, SPACA7, SPAG17, SPARCL1, SPART, SPATA25, SPC24, SPC25, SPECC1, SPEF1, SPHK2, SPINK1, SPO11, SPOCK2, SPP1, SPRTN, SPTB, SPTBN1, SQSTM1, SRC, SREBF1, SRF, SRI, SRRM1, SRSF3, SRSF9, SS18L1, SSH1, SSTR4, ST3GAL4, ST6GALNAC5, ST6GALNAC6, STAC2, STAC3, STAM, STAM2, STARD3, STAT1, STAT3, STK38, STK4, STOM, STOX1, STRA6, STRAP, STX11, STX2, STX3, STX4, STX7, STXBP1, STXBP5, SUFU, SULF1, SULT1A1, SULT1A2, SULT1A3, SULT4A1, SUMO2, SUN2, SUPT6H, SVIP, SYCE3, SYK, SYNE1, SYT1, SYT2, SYT5, SYT8, TACR1, TADA2A, TAF1, TAF15, TAF1D, TAF4B, TAF9B, TAMALIN, TAMM41, TAOK1, TARM1, TAT, TBC1D12, TBC1D2, TBC1D24, TBC1D28, TBC1D32, TBCA, TBK1, TBL1X, TBL2, TBX18, TBX2, TBX3, TBX5, TCFL5, TCTN1, TDRD7, TEK, TENM4, TENT5D, TERF2IP, TERT, TESK1, TFAM, TFAP2A, TFAP4, TFDP1, TFPI, TGFB1, TGFBR1, THBS1, THBS2, THBS3, TIMM10, TINF2, TIPIN, TIRAP, TJP2, TLR1, TLR2, TLR3, TLR4, TLR6, TLR7, TMBIM4, TMC1, TMED9, TMEM100, TMEM106A, TMEM11, TMEM176B, TMEM178A, TMEM182, TMEM186, TMEM50A, TMEM74, TMEM79, TMOD2, TMOD3, TMPRSS11A, TMTC4, TNC, TNF, TNFAIP1, TNFAIP3, TNFRSF1A, TNFRSF1B, TNFRSF21, TNFSF11, TNFSF18, TNIP2, TNRC6A, TNS2, TOGARAM2, TOX, TP53, TP53BP1, TP53BP2, TPBG, TPI1, TPM1, TPPP, TRAF6, TRAPPC2L, TREM2, TRIM15, TRIM32, TRIM59, TRIM6, TRIM63, TRIM71, TRIM8, TRMT112, TRMT44, TRMT6, TRPC4, TRPM4, TRPM5, TRPV1, TRPV2, TSC1, TSC2, TSC22D1, TSLIG3B, TSPAN9, TSPO, TTC8, TTLL12, TTN, TUBA3E, TUBAL3, TUBB4B, TUBB6, TUBGCP3, TUBGCP5, TULP1, TWIST1, TWSG1, TXK, TXN, TXNRD1, UBA2, UBB, UBC, UBE2B, UBE2D3, UBE2L5, UBE2S, UBQLN3, UBQLN4, UBR2, UCK2, UCMA, UFL1, UGT1A7, UGT1A9, UGT2B28, UNG, UPF3B, UQCC3, UQCRC2, USH2A, USP1, USP11, USP17L2, USP20, USP22, USP25, USP27X, USP29, USP33, USP49, USP7, UTRN, UTS2R, VAMP3, VAMP4, VAMP7, VAMP8, VASH1, VAV3, VCAM1, VCAN, VDAC2, VEGFA, VIP, VLDLR, VPS13C, VPS18, VPS33B, VPS37A, VPS4B, VSIR, VSTM5, VTI1B, WAPL, WASL, WBP2NL, WDR11, WDR19, WDR45B, WDR91, WFDC10B, WFS1, WHAMM, WNK1, WNT1, WNT10B, WNT2, WNT3A, WNT4, WNT6, WNT7A, WNT9A, WNT9B, WWP2, XAB2, XBP1, XCL1, XNDC1N, XPNPEP2, XPR1, XRCC5, XRCC6, XRN1, YEATS4, YES1, YKT6, YWHAH, YWHAZ, YY1, ZBTB1, ZCCHC4, ZDHHC21, ZDHHC7, ZFAND2B, ZG16, ZGPAT, ZNF266, ZNF268, ZNF385A, ZNF684, ZNF703, ZNF827, ZNRF3, ZW10
